Paper: PMC8570026
Gene lists read by software from the paper's tables and supplementary files (Rummagene). Names were converted to human gene symbols, whatever the organism studied; row order is not kept.

Column: 12885_2021_Article_8878.nxml--Molecular_targets
Caption: : list of available targeted therapies and corresponding mechanisms of actionALKMETERBB2KITKRAS, NRAS, HRASBRAFPDL1CDK4SMOFGFR
Genes (8): CD274, ALK, CDK4, BRAF, ERBB2, SMO, KIT, MET
